Paper: PMC12391333
Gene lists read by software from the paper's tables and supplementary files (Rummagene). Names were converted to human gene symbols, whatever the organism studied; row order is not kept.

Column: 41467_2025_63291_MOESM1_ESM.pdf-13-Anti
Genes (19): BCL6, CCR6, CD19, CD24, CD38, CD69, CD80, CD86, CD93, CR2, CXCR4, EIF4EBP1, FAS, FCER2, IRF4, PDCD1LG2, PTPRC, SDC1, SPN
